Source: Rummagene, which extracts columns of genes from supplementary tables. Genes are given as human symbols even where the study used another organism, and not in the table's order.

Genes (5): CD19 CD8A CXCL13 ITGAE PTPRC
Column: jitc-12-10-s001.pdf-0-Unnamed_0

Paper: PMC11499830
